Paper: PMC9641000
Source: Rummagene, which extracts columns of genes from supplementary tables. Genes are given as human symbols even where the study used another organism, and not in the table's order.

Column: Table1.XLSX-Sheet1-Pre_Downregulated_mRNA
Caption: Click here for additional data file
Genes (325): ADAM22 SPRY3 CFAP69 AMMECR1 RAPGEF4 SEMA3B THSD7A MAP2K5 RFX3 LIPI TBX15 AFDN PHLDB2 COL4A3 ACOXL BCKDHB IGFBP6 FPGT-TNNI3K ABCD2 COL6A6 RAB28 SLC2A13 DACH1 KIAA1328 TUBA8 NRP1 TNNT3 GRK5 WDR27 DYNC2I1 RGPD2 ETV1 SMC1B LIMCH1 TTC28 EDIL3 KIF16B GRK4 IFT54 RFTN2 EPM2A MAP7D2 EML1 FIGN PTCHD4 ZNF236 NOX4 PTPN13 ANKRD36C LCORL SLC16A7 EML5 SRGAP2B RANBP17 TBCK ANTXR1 ENTPD3 LDAH METTL15 TSHZ3 SGIP1 EPB41L4A CLEC3B ITGBL1 DNMT3A WWC2 SULT1B1 HECW2 MLLT3 PDE4D MBD5 MCC MAP2K6 LRRC63 SCN3A DDR2 LATS1 AKR1C1 HDAC4 ZBTB16 METTL25 UBR2 LNPEP TFDP2 SGMS1 ARL15 COL4A1 ARHGAP6 COLEC12 SEMA3D ZNF680 DNM3 RUNDC3B METAP1D RIC1 MT1X ADAMTS6 CYB5R5 ACACB ISM1 KIF17 GALK2 WDR7 AGPAT4 ITGA9 CACNB2 SEL1L BAALC DISC1 FOSB TMEM150B ARHGEF28 ZNF727 CACNA1C CDKL5 TCF7L2 INTU AKAP12 RMDN2 DOCK1 CUBN TMTC2 SPEF2 PRKG1 CEP126 LAMA2 PRDM11 USHBP1 CLIC5 ANTXR2 PRKD1 RASGRF2 ANXA2 RSPH14 EXOC6B PRTG DCLK2 SORBS1 EGFR INVS ITPR2 MCTP1 SLCO3A1 DCUN1D3 ANKDD1A PLA2G4A TMLHE ELP4 MMP19 KANK1 CYTH3 SVEP1 ANGPT1 PIGL CCDC148 MYRIP IFTAP PRKCE SLC10A7 RNF180 RBPMS CC2D2A ZNF827 MME BTRC MAML3 AOPEP DIAPH2 SYBU SCD CUX1 CDK14 CLASP1 PLCL1 HDAC9 RBMS3 DKK2 KLHL14 EIF4G3 MYH13 TTC23L RGPD4 ALG9 AFAP1 KSR1 PCSK2 ANKAR MMP16 STON1 CCDC18 TSHZ2 DMD GBE1 RNF150 PRH1 GSTM5 DIP2A PCSK5 ALPK2 THRB CPQ EYA3 USP50 ANKRD24 CHRM5 CES1 GULP1 WDFY3 KCNT2 SCARA5 CADPS2 HMCN1 LDHD PRELID2 SLIT2 ACYP2 ZNF608 LDB2 DNAJC5B PRUNE2 MOB3B CYP7B1 PRH1-TAS2R14 GRIN2D ADAMTS3 HMGA2 ARHGAP20 ACVR1 PRICKLE2 NHSL2 CNKSR2 PDE10A MSH3 FBXL13 SRGAP1 ARHGAP24 IQCN PZP TASP1 NR3C2 EPHA3 SLC36A1 DYNC2H1 RYR3 EBF1 LRRC37A3 TRPM6 ADAMTS9 GLCE MAPDA CDC42BPA ABCB1 IL31RA FGF18 SCAPER ALMS1 ARHGAP31 ADAMTSL1 DOCK6 NECAB1 LAMA4 ARHGEF7 AKAP6 BICC1 PLA2G5 SRGAP2 SV2B BRSK2 CAMKMT AVEN FBXL7 MAP4K3 NHS MROH8 EPN2 MYOF CPPED1 SSBP2 KLHL29 KCND2 TAFA1 EEPD1 LPAR1 ULK2 ARMC9 HDAC8 TPRG1 ENPEP LIPE CNST TMEM37 SSH1 PDZRN3 TIMP4 DIS3L2 STON1-GTF2A1L IQCH FOXP2 APLF TBC1D5 UBE3D ME3 PRR5L AIG1 PLXNA2 MAK APBB2 EVC PTPRM PTPRD SH3RF3 PPARG KCNIP2 LHFPL6 MT2A ITSN1 BNC2 WDR70 NUBPL P2RY12 OTOA HSPA12A KIRREL1 GPM6A MAST4

Column: Table1.XLSX-Sheet1-Pre_upregulated_mRNA
Caption: Click here for additional data file
Genes (292): HLA-DRB1 RPSA CHAMP1 ATIC CD3D UBE2T CHD4 E2F1 SLC10A3 TRAF4 ZNF623 DKC1 RAB8A MCM4 TAP1 RAE1 PEX26 TSEN34 IRF1 TMEM69 TBC1D22B BOLA2-SMG1P6 NELFCD PDCL3 TCF19 SHKBP1 TRIM47 KCTD5 JMJD4 TMEM79 GBA1 ADCK5 DNASE2 IKBKE C6orf47 TUBA1C TOMM40 VGLL4 ALAS1 CDCA4 NUCLEOLIN SELENOH SDC4 PRRC2A ATP1A1 PSMB6 PRC1 RMI2 SDF2 AP4M1 ASF1B SNAP29 HLA-DOA LBHD1 FAF2 PSMB8 HLA-DPA1 ZC3H18 TOP2A RPUSD3 MCM7 IFRD2 ARPC1B RHNO1 ATXN2L ADRM1 DCPS CHRNE GTF3C2 CCDC97 SLC3A2 RBBP7 FAM241B H4C14 TOE1 DSTN FH REXO4 SCAMP3 DPH2 GALE HAUS5 ISG20L2 UTP4 TOB1 KCNH3 TAF6 OSBPL2 DNTTIP1 SPINT2 ILF2 SCLY NDUFA10 E2F4 NUAK2 MAGEF1 TMEM106C PUF60 MED8 MICALL1 RPS10 HSPA5 SLC35B2 CHCHD2 RPS21 DAXX SMC1A TACC3 SEPHS2 RPS12 AKR1A1 ZNF286A SQLE HAX1 ARPC1A NDUFA7 FOXRED1 HYOU1 ST14 CENPH PHF5A HNRNPF PCLAF RBM38 CAD EIF2B5 UQCRFS1 NOP2 JTB POLR2G TGFBR3L KPNA2 FEN1 UBE2Q1 STK11IP SLC35A2 RNF5 SMARCD1 APBA3 TUBA4A PARS2 DHX16 UBE2C NCDN SLC25A5 STC2 TIMM44 SYS1 PEDS1-UBE2V1 ARPC5L XPO5 CCT5 ZBTB22 MRPS11 EXOSC2 RNF4 ATF6B TMED3 COTL1 RPN2 SEC13 MEN1 SLC7A1 PRKDC ZDHHC5 ABHD16A NOLC1 ICAM1 PTPMT1 LARGE2 TGM2 ITM2C MRPL34 RFC2 GRPEL1 POLR1C UBR7 DDA1 TSC22D4 RGS14 WNT10A PCNA LRWD1 HFE PSMB4 GRAMD1B DOLPP1 SAMD10 FKBPL ZXDC ARHGEF2 PRCC TCF3 PASK HAPLN3 APH1A INTS5 GSR INTS15 H2AC18 SPSB2 PRUNE1 SH3BP5L AMBRA1 TYMS PDRG1 PPP1R35 DTWD2 SLC39A6 CDK4 GID8 FARSA UNC13D RPS8 HDGF NR2C2AP SDF2L1 TGIF2-RAB5IF SMG8 RPA1 GPX7 BOLA2B MRGBP ITGB2 ZNF74 SETSIP NEU1 NFKB2 GLB1 GARIN2 IL4I1 TMEM185B TUBB SLC26A11 FGFBP3 SETD6 PABPC3 VDAC2 HLA-F GMIP VPS33A NABP2 RIOX1 RPS10-NUDT3 SLC25A19 GGA2 SIT1 GTPBP1 PRPF19 RPLP1 TONSL RGL2 FSCN1 TMEM179B COX7A2 MGAT4B H4C15 ATP5MC3 CRKL IARS1 DUSP7 SF3B4 SPAG5 SNRPD2 CDK2 SLC7A5 H2AC19 SFT2D3 PARP1 CCL5 PYGO2 CHCHD4 POLE3 ARF1 BEX2 ABT1 APOBR DENND1C ARHGEF1 IL17RB PDXP ACTN1 ADIPOR1 YRDC CDKN2D VARS1 C17orf107 CKAP4 CALR HAGHL POLR1D TSPAN33

Column: Table1.XLSX-Sheet1-Post_Downregulated_mRNA
Caption: Click here for additional data file
Genes (64): CHST3 AHNAK2 NBPF1 PYROXD2 MEGF8 LRP4 KIF15 SH3PXD2A NACC2 HIF3A P2RX6 GOLGA6L4 SHISAL1 BAHCC1 PYGM MPRIP DNM1 CRHBP FGF1 TMEM170B ZNF697 ARAP3 RUNDC3A MYOC MLXIPL ERV3-1 STX2 MYZAP ZNF214 ALDH1L1 CYP26B1 URB1 IL1R2 PLPP7 MAP3K15 GDPD5 TYRO3 EPB41L1 SLC4A1 CALB2 PNPLA7 ACSM5 KCNA6 SPATA22 PEMT PLAAT5 INSYN1 TMEM221 CABP1 NOVA2 KATNAL1 FAAH2 PLEKHG5 BHMT FFAR4 CYP46A1 BHMT2 ZNF474 PTH1R SCN4A MID2 NUDT7 KLHL31 SSC4D

Column: Table1.XLSX-Sheet1-Post_upregulated_mRNA
Caption: Click here for additional data file
Genes (68): TAF11 DPY30 N4BP2L1 CCL19 SUDS3 LY96 PDE4B CDC6 CCDC85C RNASEH2B PPA2 EIF3H TRIB3 NOPCHAP1 SDC1 BTF3L4 B9D1 BCAS2 NDUFV2 REPS1 DIRAS1 MTPAP SLC15A3 ALCAM NUS1 CNOT10 STRBP NOP58 FKBP11 CHST1 TEX22 DRAM1 RPF1 MRPL52 ZNF408 MRPL13 C1D CENPH USP3 ACTR3 TLDC2 NDC1 FAM216A DSP SRRD PDE7A BICDL1 KIF2C GNPNAT1 E2F5 PCF11 KICS2 LAD1 TPRKB IGLL5 CDK13 GNG5 LYAR ACAP1 UHRF2 JCHAIN SENP1 APOC1 ZNF71 SNRPG PSME4 WDR74 GTF2B

Column: Table3.XLSX-mRNA-EH_OG
Caption: Click here for additional data file
Genes (11): PPP2R1B ADAMTS9 PPARG HSPA1A UHRF2 KLF4 BNIP3L PROX1 CAT TSLP TBX3

Column: Table3.XLSX-mRNA-EP_OG
Caption: Click here for additional data file
Genes (14): PLAAT3 THRB ERBB4 CXCR2 DCN MFNG DLC1 SFRP4 TWIST2 GPR132 ATF3 PDGFRL EFNA5 PLA2G2A

Column: Table3.XLSX-mRNA-ER_OG
Caption: Click here for additional data file
Genes (29): FOXM1 TMPRSS11A ESR2 UNC5D MYD88 CDH4 HDAC1 DMBT1 ZBTB16 TMEFF2 BCL2L12 PBX2 FUS MYC LRRC3B CREBBP CTNNA3 CACNA2D3 EYA4 GRIN2A PIWIL2 EPHA3 FAT4 PLAGL2 CDH17 CADM2 RBMS3 TYMS ID2
